Paper: PMC12264857
Gene lists read by software from the paper's tables and supplementary files (Rummagene). Names were converted to human gene symbols, whatever the organism studied; row order is not kept.

Column: ab5c00500.nxml-2-target_gene
Genes (11): ACAN, ADAMTS5, COL10A1, COL1A1, COL2A1, COMP, PPIA, PRG4, RUNX2, SOX9, TRPV4
